Paper: PMC7358749 (part 2 of 2)
Source: Rummagene, which extracts columns of genes from supplementary tables. Genes are given as human symbols even where the study used another organism, and not in the table's order.

Column: mmc4.xlsx-Sheet1-Supplementary_table_3_Global_Gene_Expression_Profiling_Comparing_CTLi_and_KLF3i_KLF4i_double_knockdown_Cells
Caption: genes downregulated, whereas 958 genes were upregulated with results validated by RT-qPCR (Figures S3H–S3I, **Table S3**)  Table S3. Global Gene Expression Profiling Comparing CTLi and KLF3i/KLF4i Double Knockdown Cells, Related to Figure 2RNA-Seq comparing control (CTLi) and KLF4/KLF3 double knockdown (KLF3i/KLF4i) cells. Samples were sequenced in replicate (n = 2). Significant changes between CTLi and KLF3i/KLF4i cells were identified by ANOVA. Differentially expressed genes were filtered for a p value with FDR <0.05 and an average fold change >2 (+/−)
Genes (1561): ABCC3, HERC6, GINS1, KHDRBS3, HMCN2, JAZF1, NUCB2, GGH, LIMS2, CEACAM5, CLCN3, KPRP, TMEM45B, GSDMA, MSX2, SYNPO, FRAS1, CLDN7, SLC4A3, PODXL, ANO1, ID2, SLC35E4, SOCS3, PDIA5, UAP1L1, CORO2B, ALOXE3, SOX9, TMC4, SPRED3, KIF23, IL15RA, IL15, ARL5A, DIAPH3, ZNF492, NTN1, BUB1B, FANCD2, EDIL3, KIAA1958, CDC20, H2BC9, KALRN, ZNF233, GDF7, CDADC1, ZNF365, NAA16, DLX5, LCE2C, NMI, CDKN3, KRT31, DUOX2, SCUBE2, TGM5, EPHA3, SH2B3, RAPGEFL1, ITGB7, KRT1, PANX2, CRIP2, DTL, HIVEP3, BCO2, DNAH9, USP18, EIF4E3, TMEM38B, CAVIN3, KRT80, RHOB, RMI1, KLK11, NT5C3A, MSMO1, MANEAL, H1-3, TONSL, TMEM170B, PRKRA, TOP2A, CYP2C19, CHST6, PADI1, HTR1D, ERCC6L, NR1H3, LMCD1, CITED4, SLC26A9, ANLN, GPNMB, KIAA0513, PRLR, CDCA5, APOL4, SLIT1, H4C15, TREM2, GNA14, EDN2, CDC45, EEPD1, SLC39A13, CEBPA, GLYCTK, RCAN1, FAM89A, RAB17, NWD2, SLC7A4, FAM168B, CDH16, KLK8, IL1RN, PADI3, SEMA4A, MMP7, RBP1, HSH2D, PRR9, H3C8, TIPE3, S1PR3, HOXC11, SORCS2, BKGD, DEFB103B, RASGRP3, PNPLA3, CMPK2, LCE6A, HOOK1, DUOXA1, CALB2, TMTC1, IL34, LCE1E, LANCL3, DENND2D, SMIM22, PRC1, MDK, PLK1, IMPDH1, CYP2S1, MAF, SLC13A5, RALGPS1, IFITM2, SMIM13, AK9, AVIL, GLCCI1, COL5A1, MEST, ALDH1B1, ISM1, TPX2, GDA, AMMECR1, ARL6IP5, OBSCN, UBE2C, CENPF, GNG4, DEGS2, PDGFB, PPFIBP2, KCTD4, CRCT1, MKNK2, MBOAT1, H3C3, ELF5, DIO2, PLCE1, TPPP3, CREG1, ALOX5, SIDT1, TMEM38A, MSMB, MSN, ST3GAL1, RHOBTB1, H2BC17, CPEB1, CACNB1, RAC3, SDR9C7, FLG, NOXA1, EMP3, CPE, TEP1, EREG, MFSD8, KIAA0040, NDC80, CCDC88B, HECTD1, VWA1, HSPB3, BLVRA, ERAP2, ARHGAP11A, GRHL3, NNMT, RHOBTB2, CHST10, TTYH3, C11orf96, TMEM191C, ADAMTS17, SLITRK6, SLCO4A1, RNF39, HMMR, AMIGO2, ZNF135, MXI1, PRSS27, SLC16A5, MYD88, FBXO45, AMIGO1, PLCB2, AEBP1, TH, HELZ2, SPRR4, PDIA2, TM7SF2, POMGNT2, GTSE1, E2F7, HCN3, RAD51, FAM25A, STAC, RUNX1, ARL5B, SYT5, TMEM139, ZNF30, EXO1, KIF18B, MAB21L4, ATP13A4, BRCA1, TMEM123, FLOT2, KLHDC7B, PDE2A, OSBPL5, MT1X, H2BC13, SNX16, MET, RIPK3, MYL9, SUSD2, NDRG2, FRMPD1, CHEK1, CCNA2, GPR35, MCAM, MAMDC2, STMN1, ESYT3, UGT1A7, GPR21, AGFG2, H2BC14, KRT34, ARHGAP24, PRKG1, MAP3K14, ARG1, CCBE1, FHL3, PRTFDC1, FAM107B, SHCBP1, GLI2, DEPTOR, DHCR7, POF1B, PRB2, EGR3, ORC6, ALDH5A1, PPP1R16B, VSIG10L, ADGRL3, SEMA4D, SAA2, PDZD7, SNX10, DEFB1, AURKA, CEMIP, SMPD3, RSAD2, RBM38, TGM3, MAD2L1, ANKFN1, KIF18A, MYEF2, TMIE, PCDH1, SMAGP, SLC13A4, FERMT2, G6PC3, STEAP4, SPRR3, S100A6, AURKB, GPR173, RASAL1, TNS1, ANO8, NRP1, H4C13, RAD54L, LRP8, SLURP1, AMTN, MYBL2, PGM2, BAHCC1, IDE, APOBEC3B, INCENP, TGM2, LGALSL, H3C13, EEIG1, H2BC15, PDZK1IP1, CARD18, ATOSA, ARID5A, SPATA20, ZNF469, PARP10, LCE1F, DNAH5, H2AC21, ADCY8, PFKFB2, GPC6, KRT74, SLC43A3, WASF3, LZTS1, ARHGEF1, LCE1C, KIF14, ALKBH1, DLGAP5, ACTR3C, RNF215, DEPP1, SEMA3D, PRXL2C, CGNL1, CCDC125, MAST3, ELOVL7, MYLK, DMGDH, TRIP13, KREMEN2, NCAPG, SRSF12, GPR75, CYP4F11, SYTL2, PDK3, ADAD2, MYL7, BTD, IL38, SLC37A1, CPNE5, TICAM2, SPINK1, ZNF681, CDC25C, KIF26A, PDK4, SLURP2, AVPI1, TUBA1A, HLA-F, ZNF91, ABCD3, KCND3, CHKA, EPGN, CD24, SOX15, CKAP2L, IFITM10, SH2D4A, PAGE3, RASSF8, BTN3A3, DHRS9, ALDH3B1, SYT1, KIF22, ADGRL1, LGALS1, SUN2, FAM181B, SMIM5, SGPP2, DPEP2NB, CYP4F22, ADGRL2, OLFML2A, SPINK6, GUCY1B1, HSPH1, LIPK, CYP2C18, SPRR2F, KRTAP2-3, IL22RA1, SLC22A31, TNS4, SAMSN1, LOXL2, ORC1, TNFRSF18, FOXC1, FANCI, ST8SIA4, CASP5, LRRC20, EMILIN2, CNNM2, TEC, XK, MRAP2, ESCO2, LCE3D, CD276, RAB11FIP1, MX1, GGT6, NCAPH, COXFA4L3, NDRG4, DSC1, KRT10, GPRC5D, SPON2, LIFR, RNF225, ANKRD36, ASAH1, KRT78, TGIF2, ZCCHC3, PRSS22, PGCKA1, ACSS1, LCE2B, ERP27, CENPW, CNKSR1, STYK1, ACER1, FOXM1, ADAMTS6, LRRCC1, PACS1, CFAP54, APOBEC3F, TBC1D19, ANK1, C1QTNF12, COL9A2, GLIS2, GPLD1, PWWP3B, GAREM1, FCRLA, ODAPH, USP30, ARHGAP25, PCYOX1, TMPRSS11F, CLDN4, PDLIM7, HMGA2, ACTRT3, TNC, PSMB9, CPEB3, HJURP, PPM1H, MAPK8IP2, AKIP1, TNFSF8, NOS1AP, ZC4H2, SLC4A9, EVPLL, DUSP4, RIGI, SPMIP4, SCN9A, CALML5, DTX1, LCE1B, CD274, TBC1D1, ADGRE5, RNF182, TFCP2L1, SAMHD1, SPRR2B, FGFBP1, CYSRT1, ACTN1, PLEC, HECW2, MARCKSL1, COMP, MMP3, H3C15, APOBEC3A, H3C2, H2AC13, HMCN1, PGAP6, LCE2A, CHI3L1, SLC2A3, KLK6, TMPRSS4, ST6GAL1, CSF1R, EME1, MAP3K12, TGM1, SCN2B, CXCR1, GLB1L3, UGT1A6, THBS2, AQP9, ZNF615, MGAT4A, PPM1E, NKPD1, GRHL1, CCL5, SLCO2A1, TTK, SLC44A5, SCNN1A, ZBTB7C, IL24, SP110, ITGB6, TMEM200B, HOPX, CCDC69, S100P, NANOS1, RGS11, PRXL2A, FBXW10B, KIF11, GPR37, SHOC1, FAM187A, ADAMTS15, IL20RA, CEP55, PLAGL1, FA2H, GK5, SACK1C, LRP11, CLIC5, DCN, DSG4, GPX2, EIF4G2, PYGO1, IFNGR1, NPDC1, PPP1R36, CDH11, DOK7, APOBEC3G, SH2D2A, SERINC5, H1-1, TRIML2, SORT1, PLA2G4F, POLQ, OVOL1, FGF1, MKI67, PSMB10, GCNT4, UBA7, DOCK10, ERMP1, TMEM79, SHISA5, XRCC2, MYADM, TREX2, SLC7A2, EXPH5, CYFIP2, DNAH2, IL40, CASP14, ZFP42, CDKL2, SCNN1B, CDC42EP2, DDX60, UNC13D, SOX4, PRICKLE2, ELOVL3, MFAP3L, NUP50, SPRR2D, HSPB8, BIRC3, MDGA1, C1orf198, NT5DC3, CALHM5, CFAP20DC, DENND1C, SLC43A2, AZGP1, PPP1R14A, LCE2D, ZNF154, AGPAT4, GINS2, USP51, TMPRSS11B, CLCN4, CERS3, SPNS2, BST2, STX1A, TCF19, TTC39A, MAL2, TMEM204, CCNB3, RAB27B, HAL, DAPK1, PGGHG, FAM174A, PLEKHA4, PGM2L1, KCNMB4, C1R, FNTB, PUS10, CPXM2, TOMM40L, ZP4, AZIN2, C1QTNF6, BIRC5, PHLDB1, TSPAN2, IL37, ADH7, BUB1, UCP2, DDX60L, GPR68, C21orf91, AKAP12, TMEM45A, RBM47, TCEAL7, HIP1, GABARAPL2, KCP, RET, SP6, CENPK, GRAMD1C, CHTF18, DEPDC1, PXYLP1, SPRY4, C5orf46, FBN2, H3C12, SLC52A3, ARL14, CKS2, KRT79, P2RX7, H3C10, DLX6, RUMY2, ARTN, CMTM3, MMP25, PTP4A3, NFE2, DNASE1L1, ESAM, SPC25, CNN1, LY75-CD302, COL5A3, PNLIPRP3, MAP1B, MSLN, LYPD6B, EHF, GAN, H3C14, MGARP, H3C11, ARHGAP33, NEGR1, SKA1, THY1, FAH, GLTP, DMKN, KCNK1, PDZD2, RENBP, GPC2, BICDL1, HOXC4, LYLDT1, SLC25A42, ID4, TACC3, KRT19, GAS2L3, MPP7, CILK1, HAS3, NFATC2, GINS4, DNAH17, ACP7, PLXDC2, H2AC14, TLN1, SEMA3G, TMPRSS11D, PTPRD, OTOP2, PLCXD1, DDIT4L, ARAP3, SH3GL3, ARHGAP40, PTGER3, MVP, KIAA1549L, ST3GAL6, FFAR2, EGFL8, DHRS11, ZNF750, LCE3C, CADM4, CRMP1, COX7A1, DHRS2, CDC42EP1, TUBA1B, PLTP, PLA2G4E, CD9, MTX3, SERPINA3, SCNN1D, LPAR5, ZNF367, EEF1A2, KCNJ15, RAB15, TNFSF12, CMKLR2, TK1, CDH3, PIK3C2A, M1AP, CAPN11, ANXA9, EPSTI1, CCNA1, SPX, ARHGDIA, SKA3, OGDHL, PHLDB3, SULT1C3, CES3, IFI35, MT1F, CBX2, AADACL2, AGR2, KRT23, SMIM3, CDCA8, SUSD1, PLA2G4B, RASSF5, ALDH3B2, PITX1, MCM5, MTFR2, LYNX1, DDIAS, KLK9, NUF2, TLR9, IFFO1, ARC, LCN2, SPRR2A, BRME1, APOL1, GNG2, LGI2, ABCD1, NEB, WNT9A, ADAMTS7, CXXC5, TEDC2, CTSH, SLC15A1, C1orf226, XAF1, FAM8A1, FGF22, PRR11, CYP1B1, ASPN, HIC2, LIPM, BNIP3L, KIF15, MATN3, CENPE, SLC45A1, KPNA7, ELL3, IQGAP3, SAT1, BRIP1, ATP7A, NCAPG2, TMEM106B, WFDC2, SLC39A6, LCE1A, PPARA, PPT2, HROB, CCNB1, B3GNT7, CTSZ, RGS14, COL22A1, ASF1B, APCDD1, H2AC16, MOXD1, SV2A, CALHM2, CCDC68, SLC27A6, SLC5A1, ZWINT, SLC19A2, ANKRD35, NRM, IGFL1, GJA4, SPRR2E, ENPP1, DBF4B, DTX3, TROAP, CCDC184, AUNIP, KDELR3, DLX1, SYNM, CYP4B1, NEK3, CLIC2, SMIM10L2A, WFDC12, GPRC5C, PMP22, C12orf75, MFAP2, CNN3, VWDE, S100A7, MICAL1, WFDC5, KLHL11, BEX2, CPEB4, FSD1, GNB4, RECQL4, CNFN, BLNK, CD14, SULF2, TOB1, RB1CC1, SPRR2G, DOCK2, S100A7A, RNF208, CREBRF, SEMA4C, CDCA2, FBXW10, ELF3, SHISA2, SEMA5B, EPB41L1, PIP4P2, CAMK1D, KLF12, FHOD1, ATP12A, TNIK, SDC2, SPC24, KIF24, LGALS4, BTN3A2, PLPPR5, SGO2, AKT3, MVK, GK, GLRX, ALOX12B, CD163L1, ECHDC3, WNT10A, ADRA2A, RRM2, SGO1, CIP2A, ELOVL4, H2AC4, POLR2A, CPM, EMILIN1, TTC28, GADD45G, IFITM1, C5AR1, DIRAS1, HYKK, JPH2, BLM, TGFBR3L, HAS1, S100A4, C3orf18, EPHX3, VIT, SPRY2, RARRES1, GDPD1, ITGA5, ADGRB2, CNKSR3, FGD2, ADORA2B, ATAD5, C8orf48, MMP9, TGFB1I1, KIF3C, FJX1, TICRR, ROS1, RFC3, MUC15, ENDOU, SYNE1, ADGRF1, MPZL3, MDC1, ZMAT3, LYPD5, NPNT, VNN2, TRIM36, RUNDC3A, CCNE2, GALR2, NLRC5, FBXL16, SH2D3A, C7orf57, TSPAN33, TNFRSF11B, IGFBP2, GRB10, GDF15, TBX19, PTPRJ, FLI1, FRY, SERTAD4, PIK3C2B, OSBPL7, CCSAP, SEMA4F, SMCO4, S100A12, SH3BP1, RAD51AP1, PPP1R3C, CARD14, TMEM253, MMP2, SLC68A1, DENND2B, ITGBL1, GALNT18, ARPC1B, SUSD4, GMPR, CENPA, MMRN2, SERPINB3, KLF4, PIF1, FST, CLIC3, RASA3, KIF2C, ABCG4, ERFE, CCNB2, SBSN, KCNC4, TRANK1, IFIT1, VSNL1, IGF2, TPPP, A1BG, SCEL, RAB36, TMPRSS11A, FETUB, SOX11, SERPINB13, PTGS1, CDSN, IMPA2, CENPI, FAM3D, OLAH, H4C1, KRT77, ABHD17C, MME, GGCT, TM4SF1, CRIP1, SERPINH1, STK31, ATP8B3, PHF19, ASPRV1, H3C1, PLA2G3, LY6E, PYGB, H2AC12, MX2, LY6G6C, TCHH, LRFN4, GCK, ADAM19, PSG7, SLC20A1, SCAI, SMIM29, SUV39H1, INSYN1, DBI, LY6D, PNMA2, KIF4B, DPYSL2, NAGS, RORA, KIF4A, ABLIM1, LMO7, KNL1, CD99, CEP290, CSF2RB, CDCA3, IZUMO4, C6orf15, RGS17, H4C14, TEAD2, HYAL4, TCP11L2, PHEX, SLC46A3, CHRNA9, SVEP1, CSPG4, FCHO2, NAP1L5, DPYSL3, YOD1, FN1, ANPEP, TRPM6, ROBO4, SPAG5, KCNK15, NYAP1, RASD1, EFNA3, SPOCD1, LAMB2, MAML3, CLCN5, INHBE, ARL15, GALT, CCND3, BEAN1, CLDN17, PLP2, CIT, ATP10B, XPA, BPIFC, HASPIN, GPC4, RASGRP1, CCDC8, RAB33A, KLK10, DUOXA2, SH3BGRL2, TLE2, PGLYRP4, PCMTD1, GRAMD1A, NUSAP1, H3C7, UBE2L6, CLDN23, NGFR, SERPINB4, NMU, JAG1, FGD3, PTGER4, GFPT2, HLA-DOB, SNCA, HMGCR, CD302, PAQR4, MEF2C, ALDH1L1, DNAJB5, LIPN, TMC8, MYO7B, RND1, MUCL1, FUOM, GCNT3, SYNC, DHX58, MELTF, KLF3, GFRA1, FOXI3, FNBP1L, ADIRF, RIDA, RAC2, PHC2, ABCA1, NEURL1B, HSD11B1, SPINK5, ATP6V0D2, ARHGAP11B, GDPD3, HSDL2, OAS2, CDT1, KCNS3, NREP, COBLL1, TLR6, NUAK1, TMPRSS6, KNTC1, S100A8, ARHGEF10L, SNTB1, PIPOX, HS6ST2, FREM1, CALB1, RYR2, COL5A2, SPTLC3, KCNH5, BMP6, SEMA3A, KCNN4, KIF12, DBN1, LCE1D, PLAU, IRX3, KATNAL1, PDLIM2, TMEM92, LMNB1, NEDD9, MAP3K8, IL36RN, BRCA2, LTBP4, FGFR3, FIBIN, VIM, ALDH8A1, THEM6, PSRC1, KRT13, IFIT3, COL4A6, TCF4, EPS8L1, MYBL1, RAET1G, KLK5, ITGA4, HMOX1, OCLN, AIF1L, FNIP2, PKMYT1, CDK1, SC5D, KRT75, PTK6, TUBB3, RNF222, SPARC, TIAM2, MAP6D1, ATP6V1C2, THBS1, MSANTD3-TMEFF1, CDC6, APOB, SCN2A, ADAP2, GINS3, ARSD, SRMS, SLC11A2, RTN4, BMF, CDC25B, H4C9, PNPLA1, KLK7, ELMOD1, ANKRD22, ARFGEF3, CARD9, PLEKHA7, SULT1B1, HLA-G, SLC40A1, RAET1E, TEDC1, ISG15, CXCL14, TPRG1, MST1R, ZNF239, PPFIA3, TRAF3IP3, FLVCR2, DSCC1, DOCK11, ZNF331, TDRD6, KRT4, H2AC11, EGF, HTR1B, ACSL4, METRNL, FAM53A, PIMREG, ASPNAT, TRAF5, PDGFRA, PGLYRP3, KIF20A, OGFRL1, CYB5R5, UHRF1, TMC6, ACP5, TREML2, LYPD3, GAL3ST4, LGALS3BP, KRT2, MCM10, MEGF6, TP53I11, HACD2, H3C4, TRIM47, NKD2, TRIM46, SLC18A2, KIF21B, PTGS2, PRRT4, TMEM86A, MAP1LC3A, SLC19A3, KLF8, KPLCE, SOX21, TMPRSS13, INHBA, H3C6, FAM124B, EFS, SPRR1A, BDH1, HRNR, LMLN, CITED2, ITGB3, RDH12, GPAT2, TM4SF19, SLC6A20, TMEM191B, PIWIL4, PCSK6, GSDMD, RLIG1, KRT8, SCNN1G, ZNF726, STAT4, NINL, FGFR4, SPATA13, CASP7, ARRB1, IFITM3, COL4A3, NELL2, TIMELESS, SNCB, PRDM8, SLC29A4, ATP2C2, BHLHE41, H1-5, S100A9, ANTXR2, RAB43, INPP5J, FANCA, RPS6KA5, BMP8B, SLC60A1, CYP3A5, MAPK15, PARP4, OLFM2, S100A10, H2AC17, APOL2, LIN7B, PBK, CSTA, CSMD3, SPTSSB, LCE3E, POC1A, KRT33B, CSPG5, MAPRE2, SLC25A23, SH3TC2, PLA2G4D, RPTN, NTN4, VCAN, GTF2F2, TMEM52, C15orf62, HPGD, KIFC1, GBGT1, FUT4, SLC51A, MND1, PHF10, IL7R, SRCIN1, H2AC15, CPQ, GPX7, SLC16A3, NCCRP1, MYO5C, ABCA13, TNNI1, NEK2, CSGALNACT1, DEFB103A, FAM221A, INA, PANK3, NEFL, TYRO3, ABCA12, AGPAT2, ZBED2, ARSJ, BLOC1S5, BST1, KCNK7, C1orf74, XKRX, DGAT2, STEAP2, NID1, NTF4, PDIK1L, ZNF641, IGSF22, NUTM2B, ME1, CCN2, OLFML3, CIDEA, L1CAM, RDH16, SPOCK1, MEIS3, SULT2B1, FLG2, TRAIP, PIP5K1B, BFSP1, ARHGAP30, CFAP92, CROT, PELI1, USP2, SPAST, ECM2, SDCBP2, TMSB15B, CKB, GDPD5, IREB2, GPR63, WNT11, VWA7, ZNF467, CILP, HACD4, ACSBG1, SLC66A3, ERBB3, DLX3, SLC16A14, LYPD2, KRTDAP, PALD1, TRIM21, CLCA4, CRB3, CEP76, ASPM, RDH13, IL36G, TNFSF15, GSTM1, DUSP6, CARD11, CMTM8, RAB42, SLC6A14, CIART, GABRP, NRG1, UBN2, KCNIP3, ARSF

Column: mmc3.xlsx-Sheet1-Supplementary_table_2_Global_Gene_Expression_Profiling_Comparing_CTLi_and_KLF4i_Cells
Caption: 2020. KLF4 knockdown resulted in 772 downregulated genes and 1,265 upregulated genes (Figure S3A, **Table S2**)  Table S2. Global Gene Expression Profiling Comparing CTLi and KLF4i Cells, Related to Figure 2RNA-Seq comparing control (CTLi) and KLF4 knockdown (KLF4i) cells. Samples were sequenced in replicate (n = 2). Significant changes between CTLi and KLF4i cells were identified by ANOVA. Differentially expressed genes were filtered for a p value with FDR <0.05 and an average fold change >2 (+/−)
Genes (1805): CDKL2, PIK3C2A, PAK3, RAPGEFL1, MVP, BCO2, S100A7A, HMGA2, PCDH9, NCCRP1, TP53I11, ITGA4, EHF, KLK5, NAALADL1, SCNN1G, HAAO, YOD1, SPRY4, DUOXA1, PDGFRA, DIO2, H2BC14, PPT2, FOXRED1, KCNC4, CARD14, PLXDC2, HTR1D, RAB42, NID1, NKPD1, GLB1L3, ANXA6, KRT2, NDRG2, NRSN2, ENO3, MEIS3, IER3, CRMP1, ENDOU, ACTG2, KIF18B, PLCE1, STING1, BEX2, PLIN2, PIANP, CMKLR2, CACNG4, ERMP1, KCNS3, H1-5, THBS2, LDLRAD4, ZNF385B, HOPX, TM4SF19, TRPM2, TSGA10, USP51, FHOD3, PRRT4, GPSM3, THBS4, METRNL, PDLIM2, CERS3, C5AR1, CCN2, TRAIP, TUBB3, LCE1E, BUB1B, ATOSA, GFRA1, CPNE2, CNN3, UNC13D, ST8SIA1, MRGPRX3, ST6GALNAC3, NOG, FILIP1L, PPARA, ARMCX2, ST3GAL6, FRMPD4, PXDN, TNFRSF11B, EDN2, YPEL5, TAGAP, FRY, ADAMTS14, C1QTNF6, S1PR3, NNMT, LIMS2, TPM1, CAVIN3, SPRR2D, GALR2, CLDN7, LPIN1, GRB10, HDX, CSMD3, RNF223, ZNF239, CD14, MET, CASP5, PDGFB, FGFRL1, CIP2A, STMN1, CENPK, FNIP2, TP53I3, ALDH5A1, EPSTI1, PCBP4, ENG, PPP1R14A, CLDN8, KIF7, TRABD2B, HJURP, KYNU, H3C1, TECTA, RASGRP1, H3C11, MYL7, ITGA5, BRIP1, SPEG, VSNL1, GLI2, PBK, H2AC16, COXFA4L2, FAM8A1, HES5, PFKFB2, HYI, PARP10, HMOX1, CYBRD1, INHBA, KIRREL1, UBA7, SPOCK1, KIF3C, RASAL1, SPRR2G, AVIL, ZNF43, FST, AUNIP, SCEL, LGI2, PTGER4, IL7R, IGFBP5, TMEM52, MX2, RBP1, NIPSNAP2, KHDRBS3, AGPAT2, FAM53A, PLPPR5, BLM, PCDHA12, ETV5, PGCKA1, UPK1A, NEBL, ANKRD18A, ALOX12B, AVPI1, DNAH5, DEGS2, CORO1A, ZMAT3, C6orf141, ABHD11, SLURP2, KRT79, OGFRL1, CHST2, BHLHE41, H3C3, BLNK, DCN, CCDC69, SDSL, PGM2, KRT8, ADAMTS6, PTPRS, SYNPO, KLF12, TMEM200A, PLK1, NGF, HS6ST2, ECHDC3, CSPG4, MPP3, LMNTD1, SMIM13, H2AC12, SLC43A3, SVIL, TAPBPL, GNAL, SPHK1, DPP4, POF1B, BTN2A2, CACNA2D1, KLK9, TNIK, CCK, OSBPL5, PATZ1, CCL5, TMEM92, SKA1, ADGRB2, ELOVL1, HCN2, CFAP92, ZNF365, H3C4, VNN2, NCEH1, ADGRE5, KAT2B, UQCC5, PLAAT2, SGO1, SULT2B1, SMPDL3A, BLMH, ZNF774, PDZD2, MMP7, CLEC2B, TRIP13, SP6, EXPH5, SPTLC3, ATP13A4, PDZD7, CYB5R5, SLC44A5, TNFAIP3, FUT8, GBP6, FGD2, TMEM45B, CADPS2, CBX2, NUP50, TUBB2B, SULF2, GPRC5C, FUOM, CNNM2, SLC16A3, TGFBR2, TTC39A, KIF20A, SC5D, MINDY4, LGALSL, AGPAT4, CDH2, GAN, XYLT2, H4C13, CNKSR1, SPARC, PLAAT3, NT5DC3, SLC24A3, CREG1, BIRC5, FOXD1, SHISA4, FUT4, GRIN3B, KLK8, PANK1, NWD2, APOE, SLC45A3, CCBE1, LBHD1, FBXO45, S100A7, PGGHG, LAMB2, RUNDC3A, EPCAM, ZNF664-RFLNA, SPC25, ATP6V1C2, EFEMP2, DHRS9, VIM, EPHX3, LHX5, ASPNAT, ADGRL2, CYP2C19, ANXA9, DUOXA2, TTC28, RNF225, GINS2, MAD2L1, ZNF697, MKNK2, TMEM191C, DHRS11, IL23A, JAK3, LRP11, ADCY8, MSN, SMAGP, SLC15A1, GOLGA8G, INHBE, SNAPC4, SPRR2F, NAP1L5, STYK1, LY75-CD302, CDC25B, GUCY2C, TMEM132A, SACK1C, HIVEP3, TGFB1I1, ARHGEF25, SYTL2, ABCG2, ACKR3, MAP1LC3A, ANKRD9, H3C14, H4C6, SEC24D, INSYN1, HTR1B, CALHM5, PGPEP1, KIF11, EDIL3, INSYN2B, UBE2C, CXCL1, TNNI1, TST, LCE1C, TLR9, LCE1B, APOB, GGCT, PPP1R16B, COX7A1, BLVRA, BFSP1, BST2, CENPE, NALCN, HMCN2, H4C1, FAM168B, KLF4, STAT4, ARSD, SFN, UTS2, PDIA2, ESAM, H2BC17, FAM174A, SPON2, SMIM5, MAP3K9, CEP76, SLC26A1, H2AC11, ACKR2, DLX3, EME1, NUTM2B, PGLYRP3, NTN1, PLA2G4A, LCP1, TMIE, APBA2, POFUT2, DBN1, FGFBP1, KIF22, COL9A2, FBLN7, LYPD1, SCN2A, PDE1C, LIN7B, MICAL2, ABCA12, BRME1, COBLL1, CDC25C, C6orf15, FES, H2AC15, C7orf57, CSF2RB, ARHGAP28, TMEM38A, LRAT, CKAP2L, CILP, GALNT5, KRT19, KNL1, RTKN2, PANX2, TGFBR3L, NREP, SYTL5, THBS1, CENPF, MAL2, RHOV, ARHGAP40, FHL3, DYNC1I1, CDC6, GDPD3, IL34, HROB, MCF2L, SOX21, BTBD16, C1orf198, MYL9, UBN2, MICALL2, IL6R, ZNF469, CPEB3, ACTR3C, VOPP1, CDCA2, CYP2C9, SCN2B, SPOPL, MELTF, GTSE1, FOXN1, PHYHIP, AEBP1, MUC1, SLC11A2, ELOVL3, CCNB2, PTGS1, KIF15, FOXN4, DIRAS1, ADRB1, ADRA2A, SLC7A8, SH3BGRL2, LIPN, UAP1L1, BDH1, FRAS1, STEAP4, ZNF367, MYRFL, FCRLA, EMP3, MGAT5B, FARP1, ZNF519, DDIT4L, FAR2, SPRY2, SORCS2, EEPD1, CYP4F11, CEP55, PCSK6, MSMB, BRSK1, IL36RN, ZFP57, PRMT6, MYO5C, IFFO1, SLC6A4, CHEK1, TIMELESS, CTF1, AADACL2, RASA3, MND1, GLIS3, BICD2, RDH12, KRT4, NRARP, FGG, SLC39A2, PRR11, FNBP1L, OTULINL, MOXD1, PNMA2, EMILIN1, PRKRA, FOXL2NB, SERPINH1, SMOX, FAM110C, PTGS2, RFC3, CLDN23, DHRS2, BLOC1S5, RECQL4, FGF22, DLX1, APOBEC3F, ODAD4, POC1A, TACC3, TMSB10, MSLN, LCE2C, PLPP4, KIAA1549L, DPYSL3, SLC60A1, KCNS2, H2BC15, FAM3D, MFAP2, ENOX1, PCDHGC5, MSX2, SYT1, MXI1, TUBA1B, OCLN, TNXB, PPP1R3C, IMPG2, FKBP10, PIK3C2B, BCAT1, S100P, SELENOP, EFS, SERPINB3, SEMA4C, DENND10, TMEM38B, ID1, ABHD17C, ELOVL7, FAM241B, CEACAM5, HSPA6, GFPT2, CDC45, ARHGAP11A, SLC16A5, PRSS3, PTCHD4, PER2, IVD, SH2D4A, PLA2G4B, EGF, TMEM63A, WBP1L, H2BC13, COL8A1, TOM1, MYCL, PCDHGB5, IGSF22, SHCBP1, NINL, MYBL2, PLEKHA4, KIF23, SLC52A1, PAG1, SUN2, CLSPN, P2RX7, HSDL2, ATP2C2, GRHL1, ABCG1, DPP3, SRPK3, NDN, RHOD, KRT6C, CHP2, DTX3, PEAR1, PDLIM7, NFATC2, GATA6, SEMA4F, PLXNB3, NEFM, ADAM19, TUBA1A, ABCB8, SOX4, FAM187A, SDCBP2, RCBTB2, SPATA20, FBLN1, ZNF750, DENND2C, ZNF300, UCP2, M1AP, LCE3D, RTEL1, PIP5K1B, ACOT1, IFI35, SHISA2, ARHGEF1, SLC22A23, GAS7, MPZL3, CDCA5, CDC20, SLFN12, H3C8, TRIML2, VWA1, TMEM86A, CSF1R, TGM5, FA2H, FGF1, GPR37, ATAD5, GPC4, MATN3, PPIL6, MST1R, NAALADL2, STX1B, MAP1B, TFCP2L1, MICAL1, KPLCE, NUAK1, RAB27B, PLA2G4F, TEDC1, C2, SLC40A1, WFDC3, ZWINT, CRCT1, SPTBN2, PTPRK, GINS4, PNMA8B, BICDL1, PCDHA11, ITPKA, MCF2L2, ASPRV1, SPAG5, A2ML1, ABCB9, H2AC17, CSF2, HYKK, B3GNT9, SLITRK6, E2F7, CDCA8, APOD, SNTB1, IVL, MPP7, IL22RA1, ITGB3, IFITM10, GAS1, LMX1B, ACER1, OGDHL, DNASE1L2, P3H3, FAM107B, SLC13A5, L3MBTL1, SPINK1, SOX9, HS3ST1, ZP4, EPB41L3, MAGED1, KLK11, GBGT1, RGMB, GRAMD1C, EEF1A2, ANPEP, PDK3, C5orf34, ANGPTL4, TGM1, TMPRSS4, CXXC5, SLCO4A1, JPH2, IFNGR1, ICAM1, EMP1, AKR1B10, RDH13, CHST10, PLEKHG2, ADAMTS15, IFITM2, H4C14, KREMEN2, H2AC21, MSRB3, GLTP, ELF3, ARVCF, ADAM8, H3C15, SLC12A7, KRT77, TXNDC16, DSC1, SSPN, GDA, HID1, TWIST2, DCBLD1, CLSTN2, CCSAP, GOPC, ARRB1, ADAMTS9, ZNF641, CHI3L1, NTNG1, CAMK4, KBTBD8, SLC30A2, TMTC1, MME, CFAP58, RHOBTB1, SPRR3, PAIP2B, ZKSCAN7, CCNA1, HECTD1, CDH3, L1TD1, GABARAPL2, TUT7, TMEM45A, PPM1K, ARHGAP24, RIPK3, SHOC1, SAMD9, LMCD1, PKIB, PWWP3B, PLBD1, TMEM123, CPEB4, SDR9C7, KIF14, KRT78, CD36, GSDMD, TRANK1, MBOAT4, EVPLL, TREX2, HOXC4, FSBP, NTM, OPHN1, PGM2L1, ABCG4, KIAA0513, PSMB9, HAL, CECR2, PROB1, PTGER3, DLX5, MEX3B, TNC, DOCK2, POTEF, NRCAM, MEGF6, SPTSSB, ARFGEF3, PTP4A3, RNF208, RNASE4, NOX5, SMIM29, KCNJ15, COL22A1, GRHL3, FNDC11, ESYT3, ID2, C4orf54, CLSTN3, TNFRSF6B, MAML3, GCK, CYP2C18, TMPRSS11A, DOCK11, SLC22A17, FCMR, COL1A2, FOXA1, MARCKSL1, MEST, CCNB1, KLHL34, ERCC2, MAMLD1, LHX6, HOOK1, UGT1A7, C15orf62, SVEP1, GPLD1, NELL2, ANK1, IL20RA, SATB1, AZGP1, ERCC6L, SRMS, TGIF2, CD163L1, MYBL1, HMGCR, ANXA3, CAMSAP3, LMNB1, MMP11, CD99, ALDH3B2, CXCL10, ARL14, TAGLN, THEM6, ANLN, ACTA1, TRAF5, SLC68A1, SLC2A9, PRUNE2, CFAP54, EPHB6, LCE2B, SLURP1, MCM10, TTYH3, AKIP1, TIPE3, NCAPG2, LRRCC1, TK1, TROAP, TNS1, NUF2, ITGBL1, LOXL2, KCNK1, ACTN1, EIF4G2, RTL5, FLG2, NCAPG, PADI1, HAS1, EVPL, RIDA, CDON, ARL4C, PDCD1LG2, ARG1, DLGAP5, GLRX, TPPP, MUCL1, EFNA3, MAP3K12, SLC2A6, PLAU, THEMIS2, LGALS1, NEGR1, DPYSL2, FBN1, SV2A, LY6G6C, STX11, SMPD3, ARK2C, VCAN, ZC4H2, SRSF12, CPED1, GCOM1, RPS6KA5, COL5A1, PNPLA1, SPRR1A, RNF222, H3C13, RAD51D, MECOM, TOMM40L, TRIM4, CPM, GDF7, PLTP, GPR156, SGO2, GABRP, RCAN1, AURKB, LIPM, MFAP3L, SPRR2A, CCNO, JMJD4, CFAP20DC, CA2, ACP7, ABCD1, RAB43, TTC9, DOCK10, PKMYT1, CXCR2, SLC6A20, FGD3, LIMS3, SEMA3A, CARMIL3, GOLGA8F, OLFML3, IL12A, TRPC6, ATP6V0D2, LAMB4, PDE2A, RAB39B, PDK4, IGFBP3, ACSBG1, SPRR2B, SLIT2, TVP23C, DBF4B, RAET1E, SPNS2, ZNF488, PAX5, STAC, ERAP2, TRIM46, CLCN5, CLCN3, SQLE, HMGB2, ST6GALNAC5, CALCB, PODXL, ID3, NDC80, NEURL1B, MUC15, ZNF154, PTPRD, ACVR1C, FANCI, S100A8, FETUB, PARM1, SH3RF3, ENTPD2, RUMY3, TUBB, LMOD1, ARL5A, FSD1, FKBP7, ROBO4, TEAD2, CYP4F22, TNF, TMEM79, SPRED3, GINS3, CAMK1D, ETNK2, IL36B, MSANTD3-TMEFF1, MAP3K8, ZEB1, ALKBH1, SERPINB13, SCNN1A, WNT11, PAQR4, COL5A2, GPC6, MYEF2, THY1, NPDC1, TGFB2, GNG4, MINAR1, ARL5B, CDSN, DACT1, FOXM1, INPP5J, RAB6C, FAM43A, CPNE5, HSD11B1, GPR173, SCD5, ZNF724, FLNA, EREG, DNMT3B, CSTA, OVOL2, FAM227A, CHST14, PDIA5, CLCN4, CX3CL1, CTSZ, SH3BP1, SYT2, PHF19, G6PC3, KDELR3, MPZL2, LRRC4, FRMPD1, PLA2G4D, TMEM91, IL1RN, SPRR2E, KCTD4, SPINK7, KIF13B, CEMIP, CACNB1, TYRO3, RUBCNL, CLIC5, CTSH, LYPD5, A1BG, BCAR3, GSTM1, BNIPL, RDH16, ADAP2, PRICKLE2, ARSJ, CROT, TRPM6, TIAM2, SERPINB4, ALDH1B1, PTPN22, CYBA, ADAM11, TOP2A, IL2RB, CASP14, C1orf74, SLC18A2, DGAT2, IL36G, GGH, HLA-F, H3C2, ASPM, CPAMD8, AQP9, USP2, PCYOX1, CGB8, FOXRED2, SRPX, LGALS8, CNN1, P2RY2, NRK, HYDIN, HLA-G, EPS8L1, FJX1, TCN1, PRC1, ME1, OLFML2A, PPP1CC, L1CAM, RIGI, DEPTOR, TLR6, KLHL30, AMN, OXTR, FADS6, ITPRIP, PLA2G2F, RASD1, ABHD14A-ACY1, TMEM139, FNTB, RAET1G, ORAI2, CMTM8, TLN1, MSMO1, SGMS1, DTL, KRT15, BIRC3, IL32, CD276, AKAP12, SLC16A4, PAPSS2, H3C6, RGS14, STEAP2, P2RY1, TNFSF15, HAPLN3, CRYBG3, RAB9B, MYLK, DEFB1, GNG2, H4C9, RPL3L, THBD, ALDH1L1, CCNJL, IGF2, CDCA3, DCBLD2, TREM2, CMTM3, NRG1, CORO2B, FCHO2, DSG4, KLK7, ALPK2, LYPD3, BEAN1, GCNT4, SPX, CHSY3, MKI67, S100A9, FAM86B1, FANCD2, RHOBTB3, ETFDH, L2HGDH, ABCA13, ADGRF1, PIM1, S100A12, DEPP1, TRIM36, TONSL, KIF12, ATP10B, MACF1, ZNF738, SLC4A3, RPL22L1, EDNRA, CYP4B1, CDKN3, SALL4, GPRC5D, GMPR, LCE1F, ST8SIA4, GRIP2, CCNA2, GNA14, SLC10A6, RUMY2, CDC42EP2, RBM47, SPTBN5, SDC2, TPM2, MAPK8IP2, EPB41L2, TEDC2, ELMOD1, GLIPR1, SH3GL3, NEDD9, TMPRSS13, GRAMD1A, HRNR, SIX4, ALOXE3, AIF1L, LYPD6B, SUV39H1, CARD11, DEFB4A, ERFE, TENT4B, SDR16C5, SEMA4D, IL38, USP18, CYSRT1, METTL27, POLA2, MGAM, CDH11, CPA4, JAG1, PCDH18, BTN3A3, C8orf88, IL15RA, NCKAP5L, ALOX5, DTX1, RNF39, CPXM2, GASK1B, DSCC1, PAQR5, CDK1, HSPB8, TICRR, RFX5, RAD54L, APLN, LGALS4, FERMT2, DSG1, SERPINA12, AMIGO1, HMMR, SCN8A, ORC6, ANTXR2, PGLYRP4, ST3GAL1, PRR9, CHTF18, RPTN, NEFL, GALT, SCUBE2, CLIC2, PSTPIP1, CDH10, CYP3A5, ITSN2, NEU2, KCNMB4, CNFN, GTF2F2, GAREM1, SAT1, PTGES3L-AARSD1, TEC, SPRR1B, MT1F, H4C15, CEBPA, MMP9, DUSP6, ELOVL4, KCND3, PHEX, PSAPL1, RRM2, SOWAHC, IMPA2, ATP12A, DNAH17, TEP1, TMEM170B, DEFB103A, HPSE, AMACR, LZTS1, SEMA3G, NUSAP1, RALGPS1, NEK2, LCE1A, POLQ, LMO7, PPP1R36, OLFM2, H2AC4, NEK3, PDZK1IP1, PRTFDC1, FCGBP, SPOCD1, PIP4P2, SNX10, SLC46A3, NLRC5, TOX, SPINK6, RTN4, RB1CC1, LIPK, AMMECR1, RAD51AP1, C4orf46, AKAP7, SEMA3D, GAS2L3, GPX8, CSF2RA, TREML2, H1-3, MEX3A, NFE2, NMU, H3C10, HPGD, FPGS, BLOC1S3, CNKSR3, KIF18A, IGFL1, TBC1D1, TGM3, ZFP42, FABP5, NT5C3A, KLK6, RASGRP3, RASSF10, INSC, KALRN, DAB2, TCHH, CERS4, ADAMTS1, GUCY1B1, TIAM1, NGFR, MMRN2, TCF19, GPRC5B, KIF2C, SLC16A9, ABCC3, BSPRY, PTX3, PRDM8, ARID5A, GLYCTK, CLDN17, FLG, SYT17, FANCA, PXYLP1, TTK, YPEL2, VSIG10L, GPX3, H2AC14, CHD5, APCDD1, BRCA2, MGARP, HNMT, SHC2, HVCN1, MAGED4B, ERP27, GREB1, SLC39A13, BTN3A1, MINK1, NRP1, SLC27A4, PLA2G3, FANCF, ZNF22, MVK, DEFB103B, LYLDT1, TUBD1, HS3ST2, FRMD5, ASAH1, CALML5, POSTN, PHLDB3, CCDC8, FGF5, KIAA0040, SYT8, BBOX1, RAC2, XAF1, TSPAN2, MCAM, KLHDC7B, PIR, SH3TC2, PRLR, RLIG1, SLCO5A1, AIFM3, SERTAD4, ACSL4, CCDC3, SYNE1, BUB1, TPRG1, PIMREG, SLC19A2, BMP8B, CENPW, RAB40A, GPC2, DACH2, ADAMTS7, LMF2, C21orf58, SLCO2A1, FN1, STX1A, ANKRD37, IL24, ELF5, XPA, RORA, MBOAT1, C12orf56, LOXL1, PCDHGB3, GINS1, SLC37A1, GDPD5, EXO1, IFIT3, MCM5, ACTA2, SHC3, TOB1, BGN, DMD, CNTNAP1, AMIGO2, RASSF8, ABLIM1, ST6GAL1, PCMTD1, CD274, ARHGAP25, TMPRSS11D, KRT1, FREM1, KRT23, ZPLD1, GLCCI1, FRMD8, ZCCHC24, CPE, NFATC4, ROS1, PCDHGB4, TM7SF2, ARMC12, LIF, ASF1B, ISM1, SGPP2, SYT11, RNF152, SPRR4, ITM2B, NTF4, TMEM191B, KRT86, LIMD2, FEN1, ARHGEF2, ACSS1, KRT10, IL37, ECM2, LYNX1, SUN1, PLA2G7, ZNF681, SBSN, MYOZ1, RASSF5, SPINK5, COXFA4L3, DNAJB5, ALPL, ANKRD35, KIAA1958, MDK, KRT80, FLI1, RIC3, BLACAT1, KIFC1, H2AC13, BST1, DZIP1L, SH2D2A, TGFB3, TBC1D8B, PMP22, TMSB15B, DENND2B, POR, NEXN, THEM5, IRX3, SCNN1B, DMRTA1, ANKDD1B, HACD4, DBI, CLIC3, CD55, RP1L1, APOL4, THSD4, PLA2G4E, RYR2, MREG, ARHGAP30, COL24A1, MAP7D2, BPIFC, SFXN2, TMPRSS11F, KIF4A, HEMK1, SOWAHB, SACK1D, LCN2, FAM162A, PSG5, TCIRG1, GAS6, PALM2AKAP2, RHOBTB2, TRAF4, CEP112, TCEAL7, PRSS27, GCNT3, TMED5, PURB, XKRX, TPX2, ALDH3B1, ZNF135, KPRP, FLVCR2, TRAF3IP3, ANO1, RAB15, KRT81, SERPINA3, RAD51, PTGES, FAM89A, PARP4, TESK2, OSBPL7, CENPI, MAB21L3, WDHD1, MCM2, GKAP1, HSH2D, PALD1, NKX3-1, NAGLU, RUNX1, CLEC5A, COL6A1, EMILIN2, LRRN1, DPYSL4, ESCO2, SLC27A6, CADM1, NFATC3, ERBB3, MCM6, TNNI2, MEIS1, PELI1, GPR63, KRT75, KRTAP2-3, SUOX, PYGB, IMPDH1, LCE3E, NOTCH4, FOXF2, RNF215, ACTRT3, MMP2, SKA3, NR3C2, SERINC5, H1-1, APOBEC3B, PRB2, ADAM12, CRISPLD2, RENBP, DLX6, SPC24, PNLIPRP3, PIF1, H3C12, DUSP4, AURKA, ANKRD22, GPAT2, PPM1H, DEPDC1, KCNK7, ZBTB7C, CIT, ZBTB12, HAS3, ROBO3, CARD18, NEB, MDC1, KRTDAP, MAGED4, ARSF, SLC43A2, KCNIP3, C11orf96, TMC8, NEK8, NDUFC2-KCTD14, ZDHHC18, GPX7, UNC5CL, GPR15LG, IQGAP3, ITGB7, VSIR, LANCL3, EPGN, PITX1, GGT6, WFDC5, TMT1A, H2BC9, KNTC1, PLCB2, AQP3, WASF3, SLC39A6, HASPIN, SLC67A1, PRKD1, CD72, SLPI, LIMS4, DUOX2, HSD17B1, ANKRD18B, KIF4B, DIAPH3, ABAT, SEMA5B, CYP1B1, SASH1, ARL6IP5, H3C7, ATP8A2, OVOL1, ABHD12B, CASP7, RAB36, FMNL1, NCAPH, HEPH, DUOX1, HOXA11, LRP8, SUSD4, TMEM167B, CENPA, SMOC1, KRT24, CEP135, EGR3, OBSCN, BAG1, MAMDC2, PHLDB1, BMP6, PDGFC, LYPD2, CLMN, SHROOM3, SMIM22, ZHX1, DHX58, CALB2, SFTPD, BKGD, S1PR5, C1QTNF12, DMKN, SLC35F4, PPFIA3, HECW2, MAP3K14, DDIAS, CNTNAP4, SLC51A, UHRF1, CSMD2, CASP6, GOLGA7B, SYDE1, ACOX1
